Gene lists read by software from the paper's tables and supplementary files (Rummagene). Names were converted to human gene symbols, whatever the organism studied; row order is not kept.

Genes (2323): PEA15, CBR3, CTTNBP2NL, PRKAR1A, GAPVD1, MAP4K5, CAPG, HINT1, FIBP, DIAPH1, LSM14B, LBR, DNAJC3, YARS1, LUC7L2, PGP, TDP1, MAP1S, CLINT1, PDHX, SRC, TSR1, USP14, ARL2BP, MRE11, LHPP, GLG1, PDIA5, TXNDC9, NAA15, NOB1, MIER1, GNAS, RPS4X, FLNA, PPP4R3A, CSDE1, CSTF2, RACK1, TPR, EIF4A3, VAPA, GTF2F1, OSBPL11, EXOSC9, RWDD4, MSRA, CPT2, ZFYVE16, TUFM, WDR1, MYG1, PPIL3, UBR2, ADSL, UNC119B, WDR82, RPS18, ACO2, PYGL, POLDIP3, XPNPEP3, MTMR1, DENR, PAK4, U2AF1, PPP4C, ENO2, PCCB, RNF114, BRCC3, DGLUCY, SKIC3, SHC1, SUCLG1, STRN, UBE2G1, HNMT, PICALM, RCOR1, DUSP3, EIF1, CRABP1, IRF2BP2, HSPA8, CPNE3, EIF1AD, SCYL1, CRYZ, PFKP, ANKRD17, RAB21, NQO2, LARS2, NIT2, WDR44, THNSL1, TCP1, XRCC1, BBLN, PKN2, FHL2, RABEP2, VPS29, RPA1, CDK5, BORCS5, SRA1, NFYC, NAE1, MYO1F, HTATSF1, UBA2, WDR4, CHMP7, TARS1, MKI67, HLCS, POLR2K, TBC1D23, RHOC, HSPB1, ISG15, PPA2, RPS21, AKT1, RPA2, DNAL1, CHD4, PPA1, FKBP14, MCTS1, SMCHD1, DDX21, SWAP70, CDC42BPB, PAK2, UBE2L3, DPP9, RIPK1, CSTF3, NANP, PSMC4, DYNC1LI2, AP2A2, ECHS1, HADHA, PCBP2, CYRIB, NUP54, POLE3, EXOSC8, SDF2, PATL1, HARS1, RBM8A, KHDRBS1, CLIP1, ACP1, OVCA2, UCHL5, UBE2D3, PGK2, GSTP1, DRAP1, STK3, BRD3, PSMC5, RCN2, MAP4K4, HEBP2, NT5C, NAA16, UQCRC1, CUL3, MTREX, PFN1, ACTR10, NUP88, CAPZB, TUBA1C, TJP1, BAZ1B, CBX1, ZC3H14, PUS1, MDH1, SMAP1, QRICH1, TOMM20, CWF19L1, NAGLU, CTBP1, EXOSC5, PRKCSH, MORF4L1, PSMC3, DLG1, HSPA12A, ZMYM3, TIAL1, PRDX6, IVD, NSFL1C, TMPO, TUBB6, CCDC43, ARPC5, RBM25, DRG2, GSTM2, ZC3HC1, MRI1, PITPNB, P4HB, BCAS2, PLAA, TXNL1, BOLA2, CPNE1, NPM1, SCRIB, COMT, COMMD9, HK2, PFAS, CROCC, TRAPPC13, STRAP, EIF4H, ACOT7, DHX9, NT5DC1, G6PD, DPH5, PPT1, KDM1A, RPS3, HMGB2, DDI2, ALDH4A1, PRPF4, WASHC4, BABAM2, VCL, NIBAN2, NAA35, AAMP, C1QBP, RIC8A, USP10, SMAD4, ERP44, BUD31, RAB5A, NAA25, YTHDF3, MYL6, PAFAH1B1, GFUS, PFKM, EIPR1, MEAK7, PPP3CA, MAPRE1, CAP2, PTBP1, MMP14, NDUFAB1, ARPC1A, UBXN7, RAB34, XTBD1, RNF20, LMCD1, TUBA1A, TTC39C, KPNB1, POGLUT2, TLE4, IDH2, RAB3B, PCCA, CACYBP, GRIPAP1, USP24, ADRM1, FKBP4, CASK, TCAF1, ANKRD28, AKAP13, PPP2R2D, GNB1L, NAA20, ZFR, DCPS, DHX36, DARS1, MEMO1, UBE4A, NMD3, PLRG1, FAM50A, RSU1, HSPD1, TALDO1, SPAG7, PPP2CA, CIAPIN1, PXN, SPTAN1, DNAJC7, MAN2C1, PPP1R8, HDDC3, LPP, ANKMY2, BAG2, DYNLL1, NEMF, PUS7, ALDH1A1, ITPA, RAB3GAP1, XPO5, ANXA11, GNB2, PIR, PTGES2, DUSP23, ATP6V1G1, EIF3M, ACTL6A, U2AF2, PLEKHO2, TNRC6B, CLPP, SNF8, WRAP53, ARRB2, MTDH, CDC37L1, TSR2, SF3A1, CAP1, EIF4G1, SRRM1, PALLD, ARHGEF7, GSPT2, STXBP3, PRDX2, NAGA, ATG5, UGP2, VASP, TBC1D13, RPRD1B, CCDC91, PPP2R5C, AIFM1, PLS3, PREPL, CUL5, DDX42, PABPC4, VAT1, PDE6D, PPP4R1, SAR1A, PRMT1, STAM, GSTO1, LRRC59, TRMT10C, TRAPPC1, NAP1L4, AKR1B1, NPLOC4, RMC1, RAMAC, GDI2, CBS, DCTN6, RLIG1, PLOD1, RAB3GAP2, ANXA6, APRT, NUMA1, HNRNPU, XPOT, BCKDHB, PPL, SPRYD4, RCC2, PYGB, CDC34, COMMD4, WTAP, SERPINB9, VPS25, HNRNPL, UGGT1, ACSS2, PELP1, GALT, AP3S1, FBLIM1, S100A4, LAMB2, UBXN1, ACOX1, FECH, AP1B1, HSPA9, HEBP1, GATC, ACTR1B, TBC1D4, GPT2, ARHGEF10, SERPINB6, GLO1, SHOC2, POFUT1, LRPPRC, LIPA, CDC5L, CCAR1, NUP62, ARFGAP2, PYCARD, KARS1, SNX2, SMARCC2, DDB2, XIAP, MSANTD2, SCO1, BLOC1S3, AUTS2, SH3BP1, SUCLG2, ACTN1, PPIA, KRT18, METTL1, MID1, TAF15, PEF1, EIF3D, RIMOC1, IRF2BPL, PRDX5, POGLUT3, BCL10, PHF23, ADD1, YARS2, FAM120A, KCTD10, ECI2, LRP1, NUDT2, PPFIA1, FOCAD, SNX9, TRNT1, IDH1, SCFD1, IRF3, MCM2, TOMM34, MDH2, POLR2E, SLIRP, RAD23A, MCM4, MAPK14, ALDH18A1, AVL9, TTC9C, TRAPPC11, TUBB4B, DNM1L, CSNK1A1, MAPRE2, TCERG1, EPRS1, SUCLA2, AMPD2, GPD1L, GAMT, BAG4, HMGCS1, ARHGAP12, BICD2, PAF1, PSMD10, STAT6, NMRAL1, PFDN2, SOS1, ISOC1, SENP8, RPS20, TIPRL, COPB2, FKBP7, ARFGAP1, MYLK, CPSF6, HACL1, RBM27, TRMT11, DHFR, EMG1, FADD, CKS2, TANK, EIF3G, DRG1, EXOSC1, TSLIG3B, RPS15A, STAMBP, ACSF3, HK1, EIF2S2, TNPO2, NHLRC2, SRP54, ARHGEF1, SKIC8, CARNMT1, C5orf22, TBK1, HSD17B4, HSPA5, GALE, LGMN, PRKAR2A, TRAPPC3, TBCD, NUDT1, CAPZA1, CTDP1, UBTF, YWHAZ, SRRT, RNF214, FSCN1, VIPAS39, SEC13, PRMT5, STRIP1, TRMT112, PIP4K2B, GLA, CCT6A, UPF1, TP53BP1, ARF5, EIF3J, FNBP1L, SUPT5H, FH, SNX3, THUMPD3, AP2M1, UCHL1, PSMC2, AKT1S1, EPS15, PFKL, RRAS2, WDR77, AMD1, NAGK, EEF1B2, SCLY, CRKL, SARS2, BLOC1S2, DCLK1, FHIP2A, CCNK, UBQLN2, DCAF7, MRPL12, LRRC47, PITPNA, BAG5, GLMN, PPP1CC, IGF2BP2, CNOT4, FBXO22, PBK, NUP153, RAB23, G3BP2, NCBP2, OSBPL9, UPP1, PSMD4, PACSIN2, NCBP1, LUZP1, RBM14, NHEJ1, SCRN2, ISCA2, UBLCP1, SNU13, UPF2, LXN, GLS, SCYL2, UMPS, NAP1L1, DYNC1LI1, PPID, CACNG6, EIF5, SNX4, HIBCH, METTL26, MAP2K4, MYO18A, ACBD3, ACTR2, PNPT1, LYPLA1, RAB14, PGK1, HPF1, EPN2, NADK2, LDB1, S100A13, SAE1, SNX6, FBN2, SLAIN2, MTA2, EIF4E2, NUDT15, MRPL53, MRRF, CAPRIN1, EXOC4, PDGFRB, ACTG1, EIF2A, AKR1A1, SPART, PGLS, COPZ1, PMM2, HMGCL, CUL4B, SMAD2, RAB2B, CIRBP, MCM7, KANK2, VPS33A, PSAT1, UNC45A, ELOC, RTRAF, WASHC5, VAV2, ACAP2, NUP93, TTLL12, CHORDC1, GTF2F2, METTL3, CMPK1, ATE1, PPME1, CAND1, HSPBP1, CTPS2, GNB1, POLR2H, MCFD2, BCLAF1, CDC73, PRPS1, DCTN5, APEH, TRAPPC6B, FAM76B, CCT2, GMPS, CMAS, PPIL4, PAPSS1, PFN2, PPP3CB, RBBP9, OXCT1, RAE1, GSPT1, OGA, CSE1L, GFM1, HSP90AB1, BSDC1, NDUFV2, POGLUT1, DYNLL2, RAD21, EIF4G2, PNPO, FAM114A1, MIA3, ATP1A1, GOT2, DCTN2, FXR1, SEC23IP, NEDD1, PAAF1, HECTD1, CD2AP, UBE2S, FUCA2, XIRP2, NLN, HS1BP3, MPST, SORD, ARFGEF1, SRP72, COPS8, FKBP5, UFL1, CAPN2, LUC7L, TMED8, OAT, MTMR6, PFDN5, CTSZ, ALYREF, RPS19, EDC4, ELOB, YKT6, LIMS1, ANKFY1, MCCC2, SNTB2, PPIB, DNAAF10, EXOC5, XPO7, IDI1, NLE1, AIMP2, PDRG1, ASS1, HADH, RPL12, STXBP1, TWF1, RNASEH2A, BOLA3, DIP2B, BKGD, CDC27, PCYT1B, SFN, BLVRB, MSN, MSH2, NUP205, DDX1, PGRMC1, HEXA, PRMT3, GPN1, ELAVL1, PAIP1, COMMD1, EMD, MAP2K1, PDCL3, ARPC5L, TPP2, SEC31A, DNAJA1, MCM3, KPNA2, SUPT6H, ABLIM1, SSU72, PRKAB1, HAT1, PDCD6, GPI, RPS17, MED22, ZFAND1, PTRHD1, COMMD6, CHMP2B, QDPR, UBL4A, CTSB, IFT25, ECHDC1, SRP9, AMDHD2, LTA4H, PMVK, GEMIN5, NEK9, DSTN, ALDH6A1, FKBP15, PPIE, HSPH1, TRMT1, CLIC1, PSMG1, CZIB, NPEPL1, PHLPP1, DSP, PLCD1, PLCG1, NANS, GSKIP, UBE2E1, CLIC4, TIMM44, MAPKAPK3, ARPC3, FBXL18, YWHAE, IBA57, HNRNPUL1, METTL21A, RIPK2, MINPP1, NDUFV1, AIP, TPMT, FLNC, SNX1, DCK, PTPN23, ALDOC, EIF3F, COPG1, UBE4B, PIP4K2A, CCS, SF3A3, HEXB, MRPL46, TSG101, NAPG, POP1, NARS1, BLM, BABAM1, SF3A2, ARHGDIA, C8orf82, GGCT, POLR2B, CENPF, NUDT4, CFAP20, PPP6C, HACD3, BLOC1S1, TBCB, GOLGA4, EPPK1, VBP1, MOB1A, ACTB, CREBBP, FDX1, ETHE1, MB21D2, NUBP1, DERA, EIF3K, SRRM2, ARPC2, PGD, PURB, NES, PCK2, IWS1, EHD4, VPS33B, FN1, MMAB, TMF1, NASP, PRPSAP2, SRSF11, GSK3B, RPAP3, SF1, TJP2, SIRT1, NFU1, ADAR, SMC4, SDE2, WDFY1, ACTN4, ARHGAP1, CHMP3, EEF2K, MNAT1, TBCC, GTF2E1, PSMC1, CHMP2A, ARCN1, EHBP1, PRKAR2B, CTNNBL1, TSFM, RNH1, PAFAH1B2, NOLC1, TMOD3, DYNC1I2, SDHA, ANXA1, METTL14, PLOD2, CTNND1, DCTD, LMAN2, GSTZ1, USP5, LIN7C, YWHAG, CEP131, RBIS, AKR7A2, NUDT21, ACAA1, CUL2, SRSF4, PTAR1, TOMM70, SPAG9, NAXE, NCDN, HIP1, TATDN1, LANCL2, LAMC1, HEMK2, DBR1, TSC22D4, HSPA14, CBX5, REPS1, DYNC1H1, PRXL2B, EIF3B, DNAJB11, PSMD2, CASTOR2, AP3B1, MCM6, PIN4, CARM1, DCXR, COLGALT1, CTR9, BNIP2, WNK1, TIMM13, ERAP1, RBM12, P3H1, PTER, HNRNPA3, PELO, NT5DC2, HNRNPH1, ACLY, MAGED2, TOR1AIP2, ADD2, SCAF11, RUFY1, TRAF2, HNRNPC, MMUT, RAB4B, MIPEP, ALDH2, TRIP6, PPP1R10, EIF4A1, PARN, STK24, PIN1, TAB1, PTK7, GOPC, NUDCD3, VPS26B, GRPEL1, CPSF7, ELP1, NUDCD2, DNM2, YWHAH, MTMR12, ARID1A, GNPNAT1, XRCC5, MYO1C, PNN, SKIC2, SEC16A, HCFC1, MAGOHB, FASN, BUB3, CBFB, CRABP2, OTUD6B, PPP2CB, VPS4A, TST, INTS13, GATD1, EIF3E, DNAJB4, GRB2, PRKACB, MACF1, LACTB2, ATP6V1B2, ILF2, RBBP5, PRPF3, CHAMP1, BAG1, HDAC7, GUK1, MAT2A, PDE12, BPHL, DLAT, ENO1, FARSA, MAPK3, NAPA, SNRPA, RABL6, SHMT2, EEF1A2, ADI1, RSF1, TBL1XR1, TACC2, EFHD2, HMGB3, HERC4, CCT4, SHMT1, MICAL1, DPYSL3, RELCH, C1orf50, RABGGTA, ROCK2, HSP90AA1, SERPINB1, EEF1G, IARS1, SMC3, CLUH, DDX39A, MRPL14, SLC4A1AP, AK2, NT5DC3, WDR48, SF3B6, LAMB1, NXN, PRPF31, POLR2C, KIFBP, CAD, NAPRT, DHX15, MAPK8, HGS, COPA, EIF1B, UTRN, AACS, DPCD, DDRGK1, ATXN7L3B, VPS28, UBR4, ACAT1, SUMO1, EIF5B, VAC14, QTRT1, RTF1, PLBD2, THRAP3, KLC1, ARFIP2, DYNLT1, DCTN4, GRSF1, MTHFD1, DDAH1, RBM42, BCAT1, COG7, RBBP4, TPRKB, PRRC2C, HNRNPD, NUP37, CDA, ZMIZ1, METAP1, GTF2I, RTF2, PLD3, SUGT1, ACSS3, XPO1, LARP4B, MAPK1, EIF3A, VPS26A, HSPA4, PCBP1, UBE2O, ATXN10, PITPNC1, PSMD8, PDCD6IP, GSS, AHSA1, CBR1, MAD2L1, CFL1, ARF4, P4HA1, CHMP1B, MMP3, NECAP2, RPS10, PSMD12, LMNB2, RTN4, FKBP10, RAB8A, ARMH3, POLDIP2, SRXN1, TERF2IP, PSMF1, TNIK, SMU1, EIF2B2, ACBD6, NOAZFP, GAPDH, CALCOCO2, COPS6, LARP1, ARHGAP17, CFAP298, ADK, ASNS, CDKN2AIP, EXOC6B, LMO4, GCDH, CSTF2T, NDE1, CDK6, PAXX, UGDH, NEU1, NUDT12, DKC1, PPP1R21, SEH1L, NCKAP1, GFPT1, WASF1, LGALS1, DECR2, PDCD10, PHYH, PLEC, SNX12, RAB8B, RAB18, PRPF8, SEC24C, NUFIP2, SRP19, TXNDC12, NCK1, RBMX, GDI1, STK38, IPO9, APP, MON2, S100A10, EIF4A2, PPP6R3, LYRM4, CANX, STRN4, BZW1, FN3K, CNN3, PFDN1, VARS1, GLOD4, CS, RNPEP, NUDT9, TRIP10, MATR3, ACOT9, RPL22, CWC27, PCMT1, CBX3, DBN1, TRMT61A, TFB2M, FGF2, FUBP3, NONO, EXOSC6, AP3D1, FAF1, ARFGAP3, IDH3B, RABGAP1, PES1, BIN1, SNAPIN, DCUN1D1, TAX1BP3, RBM17, SINHCAF, DHX16, CCT8, NUP133, RTCB, TOM1, NPEPPS, PNP, UFM1, CNOT1, BLVRA, DDX19A, PML, FNTA, PTPA, NUP50, MINDY3, SEC24D, COPS7B, SPARC, DCTN3, ME2, ANLN, ATPAF1, RBPMS, SMARCA5, MYDGF, BCAP31, GART, GET3, CYB5R3, PRMT9, DDA1, RWDD1, PPP4R2, POLR2D, PLOD3, HNRNPA0, CRTAP, HSPA2, PPP1R7, HSDL2, MYH10, PTPN11, NQO1, CEP170, PHPT1, NDUFA5, PITRM1, TSLIG3A, RBM22, CALR, DECR1, WASF2, LEMD3, NRBP1, MAP2K6, LUC7L3, NDUFS1, EIF1AX, STIP1, DTNBP1, HNRNPF, SUOX, FEN1, ERI3, GBE1, PCBP3, TRIP4, GOLGA3, EIF3L, XRCC4, S100A16, UNC13B, AAR2, RAB3A, PPCS, PRRC2B, FTO, CAPN1, SYNCRIP, MYH14, PANK4, RALY, IGF2R, RCC1, SF3B1, RPL5, NUP98, MTHFR, ETF1, ACTR3, RUVBL1, KPNA3, PPM1G, HSP90B1, UBAP2L, TXNDC5, ENAH, TIGAR, WBP2, HNRNPR, RBX1, SLTM, COPS2, TTC39B, CCNH, PRPF19, OPLAH, SUMF2, OSBP, CHMP1A, SRPRA, CARHSP1, WASL, PRPSAP1, NOP10, RNASET2, NECAP1, RRP9, LONP1, EPB41L3, PRRC2A, STX7, ZCCHC8, RAPH1, BCAR1, DAPK3, VPS36, RNMT, SRP68, GET4, APPL1, ARL1, EFTUD2, ACO1, PLIN3, TUBB8, MVD, ACYP1, DBNL, RAB35, ALDH9A1, OXR1, TPI1, SPATS2L, NSUN2, COA7, SBDS, SMC2, TXNDC17, NELFE, DNAJB1, WDR70, OGT, HNRNPH2, RBM39, RALGPS2, EZR, DUS2, GPHN, ENOPH1, DEK, HDGF, CTNNA1, PEPD, MCMBP, TRIP13, DIDO1, TRIM5, WDR45, EIF3C, MRPL1, STAU1, EOGT, ILF3, QKI, RAB7A, MAD1L1, PFKFB2, EXOC1, AK3, FCHO2, OGFR, SCRN1, HSPA4L, LDHA, LYPLA2, EIF2B5, OGDH, TRAP1, AHCYL1, TTC38, UBE2I, SUPV3L1, LAMTOR1, MYO6, COPS3, PDIA6, FBXO33, EXOSC7, UBE2B, PPP6R2, TSLIG1, COPS4, TAGLN2, UBE2M, ACADVL, ARRB1, PPM1B, WDSUB1, CPSF3, POLR2A, TRAPPC4, UBQLN1, TRAPPC2L, TUBB3, MORF4L2, UBA1, ZNF708, MAP3K4, ATG12, XRN2, AP3M1, MTMR2, NIBAN1, SRP14, XPNPEP1, PARVA, EPHX2, GCLC, OTUB1, CUL1, RPA3, APEX1, SEC22B, NMT1, SKP1, GBF1, ASH2L, HSBP1, PRDX3, ATXN2L, GMPPB, LANCL1, KLC4, ARMC1, NT5C2, SGTA, PPM1F, GIGYF2, COL6A1, ZC3HAV1, NSF, ATG3, PPM1A, EHD2, UBE2Q1, TAOK1, CNOT3, CSNK2A2, NUP85, PRDX1, SFPQ, SMS, TXNL4A, BZW2, RAB1A, SUPT4H1, RANBP2, GOSR1, RELA, ADH5, GORASP2, TAGLN, ATG16L1, TPT1, NARS2, SAP18, ADPRS, PGM3, TTC27, CRYZL1, AASDHPPT, HNRNPH3, PDXP, POLR2G, TAX1BP1, CHID1, LMNB1, TNPO3, SF3B3, AIMP1, THOP1, RBBP7, GANAB, RPL38, PARP1, LRRC57, AARS1, AFDN, KYAT1, CTBP2, GGA3, FBXO3, PSIP1, RPL9, IGF2BP3, BCKDHA, QTRT2, IGF2BP1, ATP6V1H, MAP1B, API5, NPM3, PPP2R1A, KCTD12, NRDC, EIF2B3, LAMTOR4, TLN1, DNAJC13, CYB5R2, PRCP, AS3MT, USP19, NR2C2AP, HOMER3, ACAT2, ACTBL2, CNN2, IDH3A, HSD17B10, ROCK1, TRIM25, CAB39, PSME2, CCT7, C11orf68, FABP5, RPP30, HIKESHI, PPP2R2A, CNOT2, PSME1, GNAI2, POLR2I, GOLPH3, PSMD6, ALDOA, UFD1, IPO8, SF3B2, CTSK, PGM2L1, CCNA2, RSL1D1, QNG1, PRKCD, RHOG, TECPR2, MTR, CCT3, TES, CC2D1B, BCCIP, NUP214, CFL2, AKT2, HUWE1, CRK, LSM14A, PDIA4, AP1G1, BAIAP2, UBE2A, RPS7, RTCA, HYOU1, DCPH1, LCMT1, RRBP1, NIPSNAP1, TUBA4A, NADSYN1, PTP4A2, FABP3, SMYD5, EIF1AY, ARL8A, ESD, YWHAB, DIS3, STUB1, RPS5, RALB, ADD3, ESYT1, FERMT2, IMPDH2, EIF4G3, HDGFL2, VTA1, FN3KRP, MTHFD1L, MECR, KPNA4, EIF3CL, UFC1, FDXR, S100A11, UBE2K, SNRPA1, ELP2, HNRNPM, SEC23B, RAN, CDK2, RABEPK, PGAM1, RABGGTB, RAB5C, PSMD13, CBL, PUDP, NIPSNAP2, TUBA1B, NUCLEOLIN, PHLDB1, PSMD14, SQSTM1, PDHB, CHKB, MRPL32, HDDC2, DST, AHCY, DNAJA2, STARD7, SUPT16H, PDZD11, TRIM21, DDX46, ETFB, PAPOLA, ELAC2, DHRS4, GGPS1, USO1, MED18, PMPCB, SART3, BPNT1, NDRG3, CRLF3, AKR1C1, MESD, SND1, STRN3, LGALS3, ZFYVE21, PDLIM5, SAMHD1, EML1, PBDC1, MIF4GD, CHM, ADNP, RAB10, CNN1, VPS37A, MRPL19, RBM10, SCPEP1, MTM1, RANBP3, NUP188, BCAT2, POLR2L, CSK, CIAO1, UBE2Z, RARS1, PTPN12, HDHD3, AK1, DDX39B, CTSL, PPP5C, ANP32E, UBFD1, VPS18, EXOC2, CEP290, IPO4, ZC3H15, PCM1, PHGDH, ZFYVE19, PRKDC, SAP30BP, MAPK9, EXOSC3, PSMC6, ARIH1, UBAP1, FKBP8, CCDC71L, CAPZA2, KIAA0930, LYPLAL1, FKBP2, GGA1, WDR26, PKN1, ANXA7, NUP43, RAB1B, UBE2H, WNK3, SF3B4, PSMD3, NUP155, CLIP2, ARPC1B, TOLLIP, RAB4A, EXOC7, PAFAH1B3, ALDH16A1, SETD3, ACAA2, UBE2V2, CRBN, PCYT2, GPX4, HIBADH, IDE, COL6A2, TNPO1, USP8, ATP6V1C1, TUBB, ECH1, SNTB1, RTN1, WBP11, SH3PXD2B, CDC37, EIF6, USP9X, ADO, NUDT11, RHOA, MAPKAPK2, PPP1CA, RAB2A, TIMCC, DNM1, LRBA, SNUPN, NEDD8-MDP1, VPS37B, UAP1, KIF5B, EPS15L1, MRPS31, COMMD8, CARMIL1, IARS2, TMA16, DUT, RAB5B, MANBA, STAG2, PLCB3, GNAQ, EXOC8, PGM2, EEF1D, FAHD2A, TCEA1, INIP, MTRES1, PGM1, C2orf76, PSMG2, PDLIM4, SUB1, COTL1, WDR12, USP15, STAM2, PRPS2, IGBP1, PDE5A, RABEP1, ME1, PAK1, OLA1, BPGM, DOHH, UBR7, ABHD10, SNX5, RNF25, ERO1A, IGF1R, CLTC, PCYT1A, GCC2, CAPNS1, ACAD8, TSN, ZNF622, DDX5, THG1L, USP47, STAT1, ALDH7A1, SYAP1, OLFML3, LEO1, ARHGAP35, PPIP5K2, CMBL, ATP6V1D, GLUL, PAPSS2, SCP2, CSTB, UBA5, MYL9, ETFA, RDX, DHX29, CKAP5, CCAR2, HDLBP, PKM, NDEL1, PABPN1, MAP2K2, CHERP, TRAF6, NAA50, AP1M2, TRAPPC8, USP11, SPR, OTULIN, UBXN4, EIF4E, DNAJC2, TJAP1, NUP58, ERP29, SNRNP200, CORO1B, GMPPA, PPP1R18, TCOF1, HBS1L, ABI1, GNE, GMDS, ARAP1, PEBP1, PACSIN3, AIDA, PTGR1, DNPH1, DDB1, G3BP1, IMPACT, HIF1AN, SPTBN1, GIT2, VPS26C, FKBP3, LZTFL1, AP2A1, RASA2, UBA3, TBC1D15, ELMO2, PHF5A, PACS1, CPOX, ARFIP1, ELP4, SEC23A, SDF4, NAMPT, CBLB, MCM5, TOR1AIP1, NUDCD1, HMOX1, ATIC, TUBB2A, SART1, THOC3, NUDC, SEC24A, NFS1, ABCF1, TXLNA, PLPBP, PREP, INTS9, VAPB, ASAP2, THUMPD1, MSTO1, CSTF1, LARS1, COPS5, TRAPPC5, CORO1C, UROD, GAA, GABARAPL1, UTP25, ACADSB, DNMT1, ZW10, TP53RK, GRWD1, RANGAP1, MAVS, LIMD1, SNRPB2, ANXA4, OSTF1, WDR45B, USP7, ELOA, PPP1CB, DNAJC21, KPNA6, RPS14, PSPC1, ATXN2, FDPS, NTMT1, CUL4A, IPO5, UBE2R2, AVEN, MVK, RPSA, CLASP1, ERC1, CLNS1A, APOE, OXSR1, AGFG1, ILK, RPS12, NDUFS2, RASA1, RAB9A, PTPN1, EIF2S1, PSMD1, COPE, ATL2, DDX3X, ARFGEF2, UBL7, AP2S1, DARS2, ISCU, PLEKHA5, KHSRP, FLNB, EPN1, CRMP1, EML4, DLGAP4, BAX, CTSC, CYFIP1, ABHD11, GLRX3, TWF2, ANXA3, HNRNPK, PPP2R5E, GPX1, PRPF40A, TXNL4B, TRMT6, PDCL, BROX, ARL3, AK4, NFYB, SURF2, LRRC40, MAT2B, EHD1, CARS2, RPL11, EPS8L2, GALK1, MTIF3, COPB1, WAPL, FARSB, ASPSCR1, FLII, TPP1, FNBP1, PYCR1, DIS3L2, CDR2L, KTN1, GPS1, BRK1, GLRX5, MOCS2, PGGT1B, POFUT2, ZPR1, PRRC1, PEX19, PMPCA, XRCC6, SSRP1, SH3GL1, EXOSC2, PDHA1, XPO4, MTHFD2, MRPS27, SSB, EXOC3, PTGES3, PSMD11, SH2D4A, MPI, MAP7, UBE3A, TTC4, VPS4B, PSMD5, HADHB, ASMTL, GNG12, RFLNB, AAK1, SNW1, HDAC2, OSBPL2, WARS1, SNX27, NDUFA2, ANP32B, RAP1GDS1, YLPM1, RANBP1, RAB13, NEDD4L, RTN3, OSBPL1A, DNAJC8, NNMT, SELENOW, BLTP3B, LMNA, PYCR2, TIA1, GLTP, CDC42, LRSAM1, SRI, RPL30, STK39, HTT, HAGH, PAIP2, RPL23, TACO1, SRM, MTPN, EPB41L2, HDAC1, RAD50, PRP4K, ATXN3, RUVBL2, PDIA3, DDX6, GSK3A, DTYMK, STRBP, SMC1A, GLB1, GSN, AP1M1, MYO1E, GRHPR, CCDC6, RFK, ATG4B, TRIM28, RHEB, EDC3, RAPGEF2, IFT27, AP2B1, ACACA, PSMD7, PPIF, DPP3, DNAJC10, EEF2, RPS6KA1, EIF2AK4, HNRNPDL, URI1, CTSA, LSM12, NRBF2, ATP6V1A, EIF2B1, PCNA, NAA10, PTGR2, ITSN1, EIF3I, CCDC25, CCT5, OSGEP, PPP3R1, APMAP, PDP1, RMDN1, TBCE, HNRNPA2B1, DDAH2, PBXIP1, MXRA7, HSPA13, NBN, PDPR, GID8, UCHL3, POMP, WDR43, SERPINH1, PA2G4, DFFA, ARF6, DDX23, MYH9, ATG7, CHURC1-FNTB, YTHDF2, RPS27, HINT3, SH3GLB1, VPS35, STAT3, DAXX, UBL5, OPA1, POR, COPS7A, DNAJC17, CELF1, CKB, SMARCA4, PPP2R5D, CYFIP2, NOSIP, DDX17, ISCA1, ACTR1A, PHAX, GABARAPL2, ABCE1, PDLIM7, CTPS1, DAZAP1, AASS, CTSD, NUDT3, COMMD10, GALM, OCRL, SNRNP70, EIF3H, PPIH, YWHAQ, PPP2R5A, PPP1R12A, PIP4K2C, ZC2HC1A, SLK, COASY, TIMM8B, PUF60, RPP14, ABRAXAS2, ANXA5, SIRT5, GCLM, RAB3D, GIPC1, ADSS2, NT5C3B, SGTB, CARS1, RRM1, CERT1, UBE2L6, DHPS, PPIL1, CNP, VWA5A, SEC24B, PARK7, RECQL, AP1S2, THYN1, PRKAA1, RAB12, UBA6, CTNNB1, ATP6V1E1, IPO7, PTK2, METAP2, IQGAP1, ACADM, GNL1, ARIH2, ASL, IRGQ, OGFOD1, ATP5F1B, IST1, ACOT13, RPP40, ALDH1B1
Column: 41467_2021_26879_MOESM9_ESM.xlsx-Fig_S6b-Gene_names; 41467_2021_26879_MOESM6_ESM.xlsx-Table_3-4-Gene_names
Caption: in the transition analysis (Fig. 2e) and an outlier in the progression analysis (Fig. **3**)  Supplementary Dataset 3

Genes (1688): GCC2, CDC37, PSMD2, GORASP2, SRP68, MEMO1, PCBP2, EFTUD2, ACAA2, PAK2, KPNB1, NCK1, ASS1, NME1, PPIF, ACAT1, KPNA6, KIF15, RARS1, CRTAP, PITPNA, ARCN1, CAPN1, EXOC6B, ATG16L1, RPS3, STK3, THUMPD1, COPB2, XPO7, DDX23, KARS1, GFPT2, HUWE1, RMDN1, GOLGA4, PIP4K2C, EIF2S1, STRIP1, ACOT13, EPN1, EIF3G, SPART, ABCF2, GAPVD1, KDM3B, SUPT6H, TRIM21, LARS2, KLHDC4, TBC1D5, CRYZ, LRPPRC, MAGED2, MTMR12, RBM17, SUPT16H, NSMAF, SEC24A, PSMD11, PPID, PAK1, PPP2R5D, NQO1, EIF3E, HSPA14, SUGP1, EIPR1, EIF4E2, SEC23A, ATG4B, SDCBP, PARVA, ZC3HC1, HADH, DTNBP1, GET4, FYCO1, CYFIP2, CRKL, POP7, SPC24, DRG2, STAT3, OXCT1, NT5DC3, MPRIP, FNBP1, RACK1, RBM25, LDB1, FAM50A, GLA, CIAO1, PDCD6IP, DHFR, NCBP3, MYO1C, MSN, EIF2A, GFPT1, SMARCE1, CRNKL1, ELOF1, MYO6, DCPS, PPP4R3A, OLA1, FBXO22, WASF1, NT5C2, TIAL1, TDP1, HSP90AA1, NEDD4L, MAT2B, RPL22, RTRAF, RPS6KA1, ANXA1, HIBCH, LARS1, RPL27A, POLDIP3, OVCA2, GPS1, FGF2, PCBP1, IGBP1, MAPK9, BAG5, CPSF2, RAB5C, SUCLG1, DDX46, SMC2, IDH1, EIF3C, KIF1A, HMCES, BCAT1, RTCA, PIP4K2B, GALM, BABAM2, ELOC, POMP, RNASET2, AARS1, GCLM, TJP2, RNASEH2A, ACAT2, TLN1, TBCD, SUPT5H, COPS6, HYOU1, UBA3, MMUT, LTA4H, TAGLN2, USP4, FKBP5, COTL1, SH3PXD2B, TIGAR, E2F4, LMCD1, RAB21, NAP1L4, GDI2, ZER1, GTF2E1, GALK1, RHOA, PEPD, PPP1CC, CC2D1B, UBR4, ADK, ALDOC, MSH6, PDRG1, YTHDF2, PMPCA, RTF1, BECN1, ISG15, C11orf68, AK2, HNRNPL, CUL4A, HARS1, RAB11B, TBC1D24, OSBP, ACBD3, FARSB, RRAS2, MYH14, TAB1, CARM1, LANCL1, DLGAP4, PGAM1, CAPZB, RUVBL2, ASPSCR1, DYNLL1, PLD3, GNL1, FEN1, MMP14, PDHA1, NUP160, TBPL1, AP1G1, ENO1, RNMT, UBE2V2, PRPF31, GEMIN5, ALDH16A1, PTPN12, PPP5C, MAP2K1, DNAJC3, PPP2R5E, POFUT4, ATP6V1A, CCT2, ARPC3, PLCB3, SIAE, CAPZA2, EPN2, RRP9, ARHGAP18, MTM1, PPP1CA, GLS, SNX6, DHX15, LYRM7, DDB1, MTMR9, HNRNPK, PFN2, AHCYL1, AP1B1, ALDH9A1, MORC3, CCT4, ACSS3, APEX1, CCT5, TIA1, CDC123, APRT, EIF2B1, FUCA1, PPIL1, CTBS, PRRC1, LANCL2, FH, USO1, UBFD1, PUS7L, GGPS1, PDCD2L, UPP1, MAK16, GUK1, GSK3B, DNMBP, POLR2E, NCKAP1, NIBAN2, CRABP2, TIPRL, PITPNB, POLA1, PEF1, SSBP3, FLII, YTHDF1, RBPJ, PRDX6, BOP1, AP2S1, SKIC3, RAB12, N4BP1, FKBP15, PBDC1, DYNC1LI2, SERPINH1, TBC1D23, CHD4, SYAP1, CASK, PPT1, TATDN1, POGLUT3, ATP6V1B2, FADD, CCDC25, MAP1S, HDAC7, NAA25, NAGLU, PUS7, TPP2, DIAPH1, ACTG1, SRSF11, TMED8, ATPAF1, TIMM44, PSMD12, ACACA, COPS7A, BRD2, SF3B4, CAND1, UBE2H, PSMC6, SSU72, RBM39, PPP6R3, GPKOW, RANGAP1, CBS, PITRM1, DCUN1D1, PDLIM5, MON2, METTL3, STAT1, MRI1, SDHA, HDLBP, WDR4, CASP2, UPF1, API5, NT5DC1, KHDC4, EEF2, RPL38, EIF3K, ROCK2, RPP38, DNAAF10, ADH5, CARS2, ZFAND1, AIMP2, ALDH18A1, COPG1, DVL2, NAPRT, FPGT, OXSR1, UBE2C, PTGES3, RAP1GDS1, SERPINB9, AMPD2, PGM2L1, SRP72, TTC38, ACADVL, HGS, SNRNP70, TXNDC9, TRAPPC13, SRM, NPEPL1, CERT1, ABHD10, PLEKHO2, MRPS28, GANAB, DECR1, GET3, WASL, POLA2, RPUSD2, MAP2K4, DCXR, GNPNAT1, PRKDC, BROX, PRCP, MEAK7, THG1L, RNASEH2B, PAPSS1, HMGCS1, MAP3K7, NAMPT, FDPS, VPS28, DGLUCY, GSPT1, ACAP2, MAP2K2, POLD2, P3H1, CACYBP, MTA3, HSD17B10, GSTZ1, RPSA, ANKMY2, PRPF19, STXBP2, CRK, MTHFD2, CSE1L, PSMD5, CNN1, CUL4B, PDE5A, SAAL1, INF2, ARHGAP17, DNM2, NECAP1, PMVK, CHMP3, RABIF, TOM1, MAD1L1, ATP5F1A, CSNK2A2, METAP1, CWC27, SNX27, DHX36, NUB1, IAH1, SNX3, ACTN1, SEC23IP, PCK2, RUFY3, CMTR1, PSMD3, WDR47, VCL, SIRT1, NCOA7, ASH2L, THOC5, PRKAR2A, TST, SLIRP, MYH9, MCMBP, GCLC, GCC1, ACAA1, TSLIG2, XPNPEP3, WWC2, ATP6V1H, FKBP4, AMPH, ELP5, EOGT, HAT1, AP2B1, ERI3, DPH5, XRCC1, CLIC4, PIP5K1A, CCT8, EIF2S2, UBAC1, FBXO3, ATP6V1C1, NUF2, ARMC1, PML, USP24, FN3K, PSMD14, ACTL6A, FAF1, GAA, LDHA, BZW1, OGDH, OGA, RAB34, SNX12, UBE2M, LLGL1, PHF23, RUVBL1, PDLIM4, SRP54, EIF4A3, TRIM28, AMDHD2, ARHGAP35, PTGR1, TNPO1, FHL2, SART3, COPS7B, PLOD1, ITSN1, ZNF462, ACP1, UAP1, PDCL3, PGLS, HSPH1, DUS3L, PRKCD, PDIA5, NAA50, PAPOLA, PPM1A, PDPR, PDXDC1, DSP, NCK2, WNK1, RPL23, TOMM34, YWHAH, CKAP5, VWA5A, PLEKHM2, VPS18, VPS35, KDM1A, SH3GLB2, SMYD5, GNPDA2, CD2AP, WDHD1, LXN, COL6A1, GSTP1, AAK1, DYNC1I2, PCIF1, XPNPEP1, AACS, RAPH1, JMJD6, AKT2, GRWD1, BLTP3B, PTK7, GLB1, RPS6KB1, HSPA2, CRYZL1, DHX16, ATG3, SCYL1, GPX1, ZNF516, IPO4, AKR1B1, FOCAD, SAMD9, TRAPPC4, HK1, DPF2, PPP6R1, CUL3, NISCH, PA2G4, ETF1, FTO, CHMP7, PSPH, TBCB, NAA35, TRAPPC8, MSH2, LYPLAL1, TNPO3, VPS26B, TDP2, YARS1, CTPS1, SLK, TTLL12, RNF40, POLD1, DDX39A, EEF1A2, HSPBP1, EIF1AX, GNE, RBM12, ATG7, TRIP6, SUCLG2, EIF3B, SNX9, PGGT1B, MRPS23, PTBP1, GMPS, CLIC1, GBF1, KIF5B, USP15, ALDH6A1, TBC1D15, PALS1, PDIA3, PGK1, NUP155, SHMT2, DIS3, PSMC2, GNAS, UCHL5, CNP, CLIP2, DNAJA1, ZPR1, SYNJ2, WDR70, FN3KRP, WDR13, STK11, BIRC6, DLAT, PGP, PRKCA, TBC1D22A, RPP40, DCLK1, COMMD7, GATD1, LIPA, PUDP, PSMC1, SRP19, CUL2, DDX42, DCTN3, SFPQ, IDH2, NUBP1, STXBP3, PARN, PPA2, AFTPH, PPL, ME2, RSU1, TRMT1, SIRT5, GGCT, PTPN11, SERPING1, HNRNPR, AP3B1, TBC1D13, CTPS2, MDH2, SPAG9, SEC24D, APPL1, ECH1, ALDH7A1, PRMT9, UNC45A, ACBD6, HDAC3, GPN1, HEMK2, EXOSC2, RTF2, CMPK1, MYO1E, RAN, DPYSL2, SRRT, RBM14, GLTP, OSBPL2, PIP4K2A, HSPA4, CLUH, ILF2, PFAS, PYCR2, MINPP1, CBR3, KLC2, MVK, PDXK, MYL9, RFX1, USP14, G3BP2, DDX3X, SF3B3, DNAL1, PAIP2, FNTB, SUPT4H1, GTPBP1, LRRC47, RPA3, NIPSNAP1, WIPI1, KLC4, AHCY, RAE1, ARID1B, IRF2BPL, ERAP1, PNP, SH3D19, CORO1C, RABEPK, CHMP1B, DERA, CSDE1, COMMD4, MVB12A, ARF5, DIP2C, CHRAC1, TOR1B, PREP, ARFIP1, ACADM, VPS25, PRIM1, PDCD10, SHMT1, GRK2, DNM1L, ETHE1, FASN, POGLUT2, NUDT15, SND1, ACOT7, FERMT2, TXNL4A, PRPF38B, BCAS2, AS3MT, OTULIN, DUSP12, GPI, MYDGF, UGP2, HADHB, HEXB, PIR, ASNS, MCM3, ATXN3, GLO1, NSF, MCM6, DSTN, CSRP2, NAA10, SENP8, NUDT21, PTPN2, PPP2R1A, EHBP1, BICD2, RCC2, MAP4K4, EIF4G1, AHCYL2, UBE4A, SEC24C, MYH10, BRD3, MTHFD1, FECH, SAMD4B, RPA1, LAMC1, UBE3A, PPP6R2, HADHA, PDCL, TUFM, WDR77, CHAMP1, DNAJC2, CYRIB, CAP1, FLNC, CWF19L1, BDH2, NUP98, NPLOC4, HDAC2, RHOC, SAP30, RAC1, P4HA1, RIMOC1, EZR, PSMD6, DRAP1, PSME4, SNU13, PSMG2, MPST, TATDN3, LZTFL1, NSUN2, BUB3, NUP37, ALDH1B1, PABPN1, MECR, DCK, CAB39, CHM, PANK4, CAMK2G, GRSF1, BLVRB, ARHGEF10, G3BP1, INTS14, GNB1L, LRRC57, PLOD3, RNF20, EDC4, SF3A2, CORO1B, OXR1, NQO2, PPIC, SNW1, MCM2, CDC16, DYNC1LI1, UBE2S, DARS1, POLDIP2, NOP58, UTP25, EIF5B, ILF3, ARFGEF1, GOLPH3, RAI14, NUDC, PLPBP, PUS1, TOE1, ABRAXAS2, COMMD6, DCTPP1, MID1, HERC4, WRAP53, EIF3M, BABAM1, ARFGAP3, PSMC5, AKR1A1, CSNK2B, OGT, PPAT, NMD3, RDX, GLUL, EIF3L, RABGEF1, RNH1, HNRNPUL1, MAP2K3, PSMC3, CAP2, ANAPC1, ARHGDIA, VPS26A, ANXA7, TRAPPC11, ARB2A, CNOT4, HACL1, LARP1, CNN2, VPS29, TCEA1, PSMG1, NLE1, BUD31, HOMER3, ROCK1, GINS4, PRPSAP2, STK24, TWF1, PTPA, CAPN2, PDCD6, NMT2, BIN1, CTNNA1, GSK3A, MTR, ABCF1, RABGGTA, CDC73, HNRNPF, CTTNBP2NL, RNF213, CCT6A, SMAD4, CPSF1, GSS, LAP3, PRKAA1, TRMT61A, VASP, ANXA6, CPNE3, GAPDH, CELF1, PYGB, TAGLN, GLOD4, MAP1B, RELCH, MYG1, PDIA4, TOLLIP, UBE2Q1, PPP1R13L, ARRB1, PRPS1, PSMC4, PALLD, FLNB, ITPA, U2AF2, CYFIP1, UCK2, TRNT1, TXNL1, EIF3H, REPS1, PNPO, WASHC5, SBNO1, AAGAB, TACO1, DCTD, RTCB, MIF4GD, PICALM, ACLY, PDHB, PDHX, CTDP1, PDXP, STRAP, CIAPIN1, RPL5, MTREX, ATP5F1B, ARPC1A, USP7, QTRT2, CTNNB1, GRHPR, SCRN2, USP47, ACP2, TGS1, EIF3J, GMDS, UBE2I, CBFB, YJU2, TCERG1, SF3B6, IPO7, MINDY3, ADSS2, CFAP298, PGM3, FDXR, CTSD, SNX16, NARS1, MANBA, WDR12, GART, AKAP8L, SPTAN1, PRPF8, ERCC1, NAPA, ESD, EML4, NUP43, ASAP1, MAGOHB, PRIM2, AK1, QDPR, G6PD, CARNMT1, CASP7, HIF1AN, DHX29, CELF2, AP1S1, DHPS, TSG101, PLS3, CPSF7, AIP, HECTD1, RECQL, FHIP2A, SSB, PSMD10, PSMD8, TALDO1, CSRP1, ACTR1B, BLVRA, AKR7A2, TTC9C, CUL5, EIF2B3, GTF2F2, BCCIP, DDI2, POP1, PATL1, NUP107, SMAP1, WDR91, NUP93, HIP1, NLN, BKGD, COPS2, MCTS1, HCFC1, DDX17, ABCE1, CTBP1, DCPH1, UBE2K, UMPS, TNPO2, AP3S1, DDX5, DHX9, IRF2BP2, AP1M2, TSFM, EHD1, PFN1, KHDRBS1, UBE4B, NANS, EXOSC5, RBM26, HSPE1-MOB4, XPOT, DDAH2, STAT6, EIF5, SETD3, ATG101, HEXA, EPHX2, ARHGAP5, DNAJC17, DDX1, GOPC, PPA1, BAZ1B, HK2, WDSUB1, TES, RUFY1, MTRR, UBE2E3, PPIE, MRPL1, METTL13, CPOX, EIF3F, CZIB, ACTR2, CTBP2, PCYT1A, TWF2, ACTB, ARPC1B, HDDC2, SYNCRIP, NAA15, NEK9, UBE2O, XPO4, RRM1, MAPK14, CHORDC1, PDIA6, PPP3CA, MAPRE1, MICAL3, PPM1F, ABI2, SBDS, FAM114A1, VARS1, PLAA, ELP3, INPPL1, SMC4, ANXA5, HNRNPH3, AP1M1, STRN3, DCAF7, EIF4G2, ARF1, CTR9, NAGK, SUMF2, COLGALT1, STAM2, NADSYN1, NAP1L1, GGA1, RO60, PXN, IBA57, SNX2, SASH1, SEC31A, CAT, FARSA, NIF3L1, SERPINB6, QKI, CAPZA1, METTL1, IFT25, EXOSC1, LRSAM1, SAMHD1, CRABP1, EXOSC6, PAFAH1B3, VPS4B, TSLIG3A, RASA1, PRMT1, VPS33B, CKB, CIAO2B, ARPC2, APEH, AP3M1, DNAJB1, PSMG3, HSPA8, TAX1BP3, COL6A2, EIF4A1, ANXA11, PYGL, SMU1, EPB41L2, DNMT1, CNOT9, SH3GLB1, HSPA5, ACOT9, ARIH2, DPYSL3, FHL1, RNF220, PCNA, MORF4L1, FUCA2, EXOC5, PRKAB1, KIFBP, CAPG, TRIP13, FBLIM1, BPNT1, EIF2B2, KIF5C, TRAP1, PBK, ELAC2, PFKM, TPMT, PPM1B, GPHN, DTYMK, TNIK, DPP9, GALE, TSLIG3B, UPF2, POFUT2, TNS1, USP13, LCMT1, SNX1, UBR2, TSR1, RIPK1, TBCE, RAB14, GSTM3, PRPSAP1, ANKFY1, XRN2, SMAD2, LUC7L3, COMMD8, SEH1L, SNX5, FLNA, PRPS2, EEF1G, SEC22B, GMPPA, NDRG3, RCOR1, CBL, GBE1, LUC7L, NEMF, GNPDA1, PLCD1, PMM2, ACO2, MTA2, PPP1R7, GDI1, MIPEP, NUMA1, ABHD11, MAGI1, FNTA, ESYT1, TUBB4B, CHID1, UBE2L6, AFDN, FSCN1, MAPRE2, PRPF40A, IDH3A, PPWD1, DUSP3, ERC1, TUBB2B, VAC14, PCCB, RAB1A, DNAJC7, AASDHPPT, RABGAP1, FMR1, RAB5B, DLGAP5, PACSIN2, HSP90B1, XPO1, AP3D1, QRICH1, DPP3, HEBP1, GLRX3, AP2M1, VAV2, TBL1XR1, ANKRD17, CARS1, QTRT1, ADSL, SF3A1, DNAJB11, MNAT1, DEK, EXOC4, EXOSC7, ADI1, CDC42, MTHFD1L, HSPA9, ACOX1, PRKAR1A, RBBP7, TRMT11, CNN3, UNC119B, SNRNP200, ENO2, GFUS, ATP6V1E1, MSRA, POFUT1, PDE12, PRMT5, SUCLA2, ARHGEF7, STRN4, RNPEP, CLN5, MTMR6, NT5C, DLG1, PSMD13, SORD, CBR1, ACSF3, PRAG1, PGM1, DDX6, AK3, NAGA, PCID2, MTRES1, MICAL1, NUDCD3, ZFYVE16, SMS, CCNK, ARHGEF1, CCAR1, NUP85, COPE, CAMKK2, AP2A1, DPCD, OSBPL1A, ARPC5L, PHGDH, DDX39B, SMARCA5, PCYT2, PARP1, YRDC, FAM53C, EPS15L1, HGH1, RBM10, SAE1, GSPT2, XPO5, NUP205, TARS1, NXN, SEC23B, AKR1C1, IPO9, AHSA1, ATE1, SMC1A, OTUB1, EXOSC3, CHML, PTK2, ACTR3, NUP54, FBXL18, TAB2, GBA1, WDR11, RALBP1, MVD, MCM4, COPS4, PTGR2, CSTF3, IDE, PREPL, TRMT5, RAB35, TRIP10, FCHO2, APPL2, ARFGAP2, ABI1, RNF2, RPE, CUL1, USP5, HSD17B4, DRG1, USP8, MAD2L1, COPG2, U2AF1, TRAPPC3, SRI, PPIL4, MACF1, KLC1, C2orf76, STK4, PPIH, PPME1, PPP2R2A, MKLN1, UNC119, PPIA, ECHS1, PYCR1, DIP2B, NHLRC2, SRPRA, EIF3D, KPNA3, UBR5, PDZD11, HNRNPH1, TUBB3, SREK1, HOOK3, SLC4A1AP, TECPR2, CLPP, BRAP, HUS1, NUDT9, ACTN4, ERO1A, NUDCD1, PNPT1, PSMD1, HNRNPM, MSTO1, ALDH4A1, RIC8A, LPP, HNRNPH2, PMPCB, PCMT1, ARHGAP12, PTPN23, MRPL53, SSRP1, PKN1, GPX4, PRPF4, UBLCP1, TP53RK, IQGAP1, TP53BP1, NCBP1, WDR44, MCEE, RNF114, UCHL3, PTGES2, ARHGAP1, BRD4, OSBPL11, PPP2CA, DDB2, GALT, ALDH2, TRAPPC2L, DDAH1, UBA2, LAMB1, GALK2, AAMP, ARF6, ZNF143, GRPEL1, WDR43, YWHAQ, THOP1, VTA1, LYPLA2, OSBPL9, MACROD1, UBL7, CS, ASMTL, CTSA, UBA1, RABL6, EML2, XRCC5, XRCC6, ETFB, MAP2K6, EIF3A, ATP6V1D, ANXA3, RWDD4, FARP1, IARS1, WDR1, TRAPPC6B, PLEC, CDK7, MYLK, MCM5, RBBP9, ILK, RABGAP1L, ANXA4, IST1, CLTC, DYNLT1, CPSF3, RAB5A, PLCG1, OARD1, PTAR1, ACSS2, PPP1R8, ZNF579, WDR48, NUDCD2, NONO, CCNH, FRA10AC1, LHPP, UPRT, CSTF1, CMBL, BZW2, CYB5R2, USP9X, SIN3A, EXOC7, NIPSNAP2, TTC27, UGGT1, UBE3C, PPFIA1, TBCC, SEC13, NTMT1, UBA6, MAPK3, THYN1, ARIH1, ALDOA, WDR54, RPS20, NOAZFP, NFATC3, WASHC4, MMAB, LRRC59, PRKCI, SWAP70, SMARCC1, SUDS3, COMMD3-BMI1, VPS36, RPP30, PGD, NMT1, PPIB, EPS15, ZC3HAV1, GSTM2, PAPSS2, IPO5, RANBP2, NADK2, LMO4, EIF6, EIF1AY, BCAT2, PSPC1, HS1BP3, PFKP, MYL12A, CDKN2AIP, VIPAS39, PHLDB1, GOT2, SERPINB1, SNRPA1, NRDC, LONP1, TCP1, SH3GL1, AKT1, ZCCHC8, SF3A3, SH2D4A, NUDT2, POGLUT1, DDX19A, AP2A2, CPNE1, UGDH, NOSIP, PRMT3, PPP4R3B, RPS17, SCRN1, KPNA2, NPEPPS, PABPC4, ARF4, EIF2B5, CCT3, HSP90AB1, PPCS, ATXN10, IFT27, NCDN, MYO1B, DCUN1D5, SPTBN1, ACO1, IARS2, EHD4, RPRD1B, COPB1, ATIC, EIF3I, MPI, OAT, SPRYD4, EML1, WTAP, LGMN, WDR26, ME1, ASL, ECI2, LRRC40, STRN, NUDT11, DUS2, RPAP3, NAE1, CCT7, CTNNBL1, ARL3, RNF214, AKT3, ABR, DBR1, UBE2Z, NT5DC2, YWHAB, IRGQ, TRAF6, LIMK1, CSK, UTRN, GRB2, MAPKAPK2, UROS, RAB8A, MCM7
Column: 41467_2021_26879_MOESM9_ESM.xlsx-Fig_S6c-Gene_names

Paper: PMC8590018 (part 2 of 4)
